Gene lists read by software from the paper's tables and supplementary files (Rummagene). Names were converted to human gene symbols, whatever the organism studied; row order is not kept.

Genes (26): AKIRIN1, B3GNT2, B3GNT5, CFAP92, CTNND1, CYLD, DCAF7, DDIT4, DLG5, FURIN, FUT3, GOLIM4, HAUS2, IL7, KEAP1, LBR, MAP4K4, MUC6, NFIB, OCLN, ROS1, SDC3, SOX7, SREK1, ST3GAL1, TSC22D2
Column: NIHMS2044437-supplement-4.xlsx-RNA-seq_and_CRISPR_overlap-Unnamed_0

Genes (2034): A2M, AAAS, AAMP, AARS1, AARSD1, AASDHPPT, AATF, ABCA1, ABCD3, ABCE1, ABCF1, ABCF2, ABI1, ABLIM3, ABR, ACAA1, ACAA2, ACACA, ACADM, ACAT1, ACAT2, ACBD3, ACIN1, ACLY, ACOT1, ACOT8, ACOX1, ACP1, ACSL3, ACSL4, ACTB, ACTG2, ACTN1, ACTN3, ACTN4, ACTR1B, ACTR2, ACTR3, ADAR, ADD3, ADISSP, ADNP, ADRM1, ADSL, ADSS2, AFDN, AFG2A, AFG2B, AFG3L2, AGBL4, AGPS, AHCTF1, AHCY, AHCYL1, AHNAK, AHSA1, AIMP1, AIMP2, AIP, AK2, AKAP8, AKAP8L, AKAP9, AKR1A1, AKR1B1, AKR1C3, ALB, ALDH18A1, ALDH3A2, ALDOA, ALDOC, ALKBH5, ALYREF, ANAPC7, ANKRD30A, ANLN, ANP32A, ANP32B, ANP32E, ANXA1, ANXA2, ANXA3, ANXA5, ANXA7, AP1B1, AP2A1, AP2A2, AP2B1, AP2M1, AP2S1, APBA1, APEH, APEX1, API5, APIP, APOA1, APOB, APOBEC3B, AQR, ARAP1, ARCN1, ARF3, ARF4, ARF5, ARF6, ARFGAP1, ARFGAP2, ARFGAP3, ARG1, ARGLU1, ARHGAP28, ARHGDIA, ARHGEF1, ARHGEF18, ARID1A, ARID4A, ARIH1, ARL3, ARL6IP4, ARL6IP5, ARMC6, ARMC8, ARPC1A, ARPC1B, ARPC2, ARPC3, ARPC4, ASNS, ASPH, ASS1, ATAD2, ATAD3A, ATG16L1, ATG16L2, ATG3, ATG7, ATG9A, ATIC, ATP1A1, ATP2A2, ATP2B1, ATP2C1, ATP5F1A, ATP5F1B, ATP5F1C, ATP5IF1, ATP5PD, ATP5PO, ATP6V1E1, ATP6V1H, ATR, ATRIP, ATRX, ATXN10, ATXN2L, AUP1, AZGP1, BAG2, BAG3, BANF1, BAZ1B, BBX, BCAP31, BCAS2, BCCIP, BCLAF1, BEND3, BET1, BICD2, BMS1, BOLA2, BOP1, BRD2, BRD3, BRD4, BRIX1, BTF3, BUB3, BZW1, BZW2, C10orf67, C11orf98, C19orf33, C19orf47, C1QBP, C1QC, C1R, C1orf35, C3, C4A, C9orf78, CACTIN, CACYBP, CAD, CALD1, CALML5, CALR, CAMK2D, CAND1, CANX, CAP1, CAPG, CAPN1, CAPN2, CAPRIN1, CAPZA1, CAPZB, CARS1, CASC3, CASP8, CAST, CAT, CAV1, CAVIN1, CBFB, CBLL1, CBR1, CBX1, CBX3, CBX4, CBX5, CBX8, CCAR1, CCAR2, CCDC124, CCDC137, CCDC175, CCDC30, CCDC47, CCDC50, CCDC6, CCDC86, CCN5, CCNB1, CCNL1, CCNT1, CCT2, CCT3, CCT4, CCT5, CCT6A, CCT7, CCT8, CD2BP2, CD5L, CD99, CDC27, CDC37, CDC42, CDC42BPB, CDC42EP4, CDC5L, CDC73, CDCA8, CDK1, CDK11A, CDK9, CDKN2AIP, CDV3, CEBPB, CELF1, CENPB, CENPC, CENPE, CENPF, CENPH, CENPQ, CENPU, CENPV, CEP162, CEP290, CEP295, CEP55, CFL1, CFL2, CGN, CHCHD3, CHD3, CHD4, CHEK2, CHERP, CHGA, CHMP1A, CHMP1B, CHMP2A, CHMP4B, CHORDC1, CHRM5, CHTOP, CIAO2B, CIP2A, CIRBP, CIT, CIZ1, CKAP4, CKAP5, CLIC1, CLIP1, CLK1, CLMP, CLPP, CLPX, CLTA, CLTB, CLTC, CLUH, CMAS, CMPK1, CMSS1, CNDP2, CNN2, CNOT1, CNOT12, CNOT2, CNOT3, CNOT4, CNOT9, CNP, COG1, COG2, COG3, COG5, COG6, COG8, COIL, COL24A1, COMT, COPA, COPB1, COPB2, COPE, COPG1, COPG2, COPZ1, CORO1A, CORO1C, COTL1, COX4I1, COX5B, CPNE1, CPNE3, CPS1, CPSF1, CPSF4, CPSF6, CPSF7, CRACD, CREB1, CRIP1, CRKL, CRNKL1, CS, CSDE1, CSE1L, CSK, CSNK1A1, CSNK1E, CSNK2A1, CSNK2A2, CSNK2B, CSRP1, CSRP2, CTBP1, CTBP2, CTCF, CTDSPL2, CTNNA1, CTNNB1, CTNND1, CTR9, CTTN, CUL1, CUL4B, CUX1, CWC15, CWC27, CWF19L1, CWF19L2, DAB2, DAP3, DARS1, DARS2, DAXX, DAZAP1, DBNL, DBR1, DBT, DCD, DCP1A, DCP1B, DCP2, DCTN1, DCTN2, DCTN4, DDB1, DDHD1, DDI2, DDOST, DDX1, DDX17, DDX18, DDX20, DDX21, DDX23, DDX24, DDX27, DDX39A, DDX39B, DDX3X, DDX42, DDX46, DDX5, DDX54, DDX55, DDX6, DECR1, DECR2, DEK, DENR, DFFA, DHRS4, DHTKD1, DHX15, DHX16, DHX29, DHX30, DHX36, DHX38, DHX8, DHX9, DIAPH1, DIMT1, DIS3, DKC1, DLAT, DLC1, DLD, DLG5, DMAP1, DNAJA1, DNAJA2, DNAJA3, DNAJB1, DNAJB11, DNAJC2, DNAJC7, DNAJC8, DNAJC9, DNM1L, DNM2, DNMT1, DNTTIP2, DOCK10, DOHH, DORIP1, DPF2, DPH2, DPYSL2, DR1, DRG1, DSG1, DSG2, DSP, DSTN, DTD1, DTWD1, DUS3L, DUSP23, DUSP3, DUT, DYNC1H1, DYNC1I2, DYNC1LI1, DYNC1LI2, DYNC2H1, DYNLL1, DYNLRB2, EBNA1BP2, ECH1, ECI2, ECPAS, EDC3, EDC4, EEA1, EEF1A1, EEF1B2, EEF1D, EEF1G, EEF2, EEFSEC, EFHD2, EFTUD2, EGFR, EHBP1, EHD1, EHD2, EHD4, EHMT1, EIF1AX, EIF2A, EIF2B1, EIF2B3, EIF2B4, EIF2S1, EIF2S2, EIF2S3, EIF3A, EIF3B, EIF3CL, EIF3D, EIF3E, EIF3F, EIF3G, EIF3H, EIF3I, EIF3J, EIF3L, EIF3M, EIF4A1, EIF4A3, EIF4B, EIF4E, EIF4EBP1, EIF4ENIF1, EIF4G1, EIF4G2, EIF4G3, EIF4H, EIF5, EIF5A, EIF5B, EIF6, ELAC2, ELAVL1, ELP1, ELP3, EMC1, EMC8, EMD, ENAH, ENO1, ENOX1, EPAS1, EPB41L1, EPB41L2, EPPK1, EPRS1, EPS15, EPS15L1, ERAL1, ERBIN, ERCC3, ERH, ERLIN1, ESCO1, ESD, ESF1, ESYT1, ESYT2, ETF1, ETFA, ETFB, EVI5, EVI5L, EWSR1, EXOSC10, EXOSC2, EXOSC4, EXOSC5, EXOSC6, EXOSC7, EXOSC8, EXOSC9, EZH2, EZR, F2, FABP5, FAF2, FAHD1, FAM120A, FAM50A, FARSA, FARSB, FASN, FASTKD4, FAU, FBL, FBXO7, FCER1A, FEN1, FER, FERMT2, FH, FIP1L1, FKBP3, FKBP4, FKBP5, FLG, FLNA, FLNB, FLYWCH2, FMR1, FNDC3B, FSCN1, FTSJ3, FUBP1, FUBP3, FUS, FXR1, FXR2, FYTTD1, G3BP1, G3BP2, G6PD, GABRG3, GADD45GIP1, GALK1, GALK2, GALNT2, GANAB, GAPDH, GARRE1, GART, GATAD2A, GATAD2B, GBE1, GCC1, GCN1, GDI2, GEMIN4, GEMIN5, GEMIN6, GEMIN8, GFM1, GFPT1, GIGYF2, GINS3, GLRX3, GLS, GLUD1, GLYR1, GMPS, GNAI3, GNB4, GNL1, GNL2, GNL3, GNL3L, GOLGA1, GOLGA2, GOLGA3, GOLGA4, GOLGA5, GOLGA6L6, GOLGB1, GOPC, GORAB, GORASP2, GOSR1, GOT2, GPI, GPKOW, GRAMD1C, GRHL2, GRIPAP1, GRPEL1, GRSF1, GRWD1, GSN, GSPT1, GSTK1, GSTP1, GTF2F2, GTF2H4, GTF2I, GTF3C3, GTF3C4, GTF3C6, GTPBP1, GTPBP4, GYS1, H1-0, H1-10, H1-2, H1-3, H1-4, H1-5, H2AC20, H2AC25, H2AX, H2AZ2, H2BC18, H2BC26, H3-4, H4C1, HACD3, HACL1, HADHA, HARS1, HAUS8, HAX1, HBS1L, HCFC1, HDAC2, HDAC3, HDGF, HDGFL2, HDHD5, HDLBP, HECTD2, HEXIM1, HFM1, HGS, HINT1, HIP1, HK1, HK2, HLA-A, HLTF, HMGA1, HMGB1, HMGB2, HMGB3, HMGN2, HMGN4, HNRNPA0, HNRNPA1, HNRNPA2B1, HNRNPA3, HNRNPAB, HNRNPC, HNRNPCL1, HNRNPD, HNRNPDL, HNRNPF, HNRNPH1, HNRNPH2, HNRNPH3, HNRNPK, HNRNPL, HNRNPM, HNRNPR, HNRNPU, HNRNPUL1, HNRNPUL2, HOOK2, HP1BP3, HPCAL1, HPR, HRG, HRNR, HSD17B10, HSD17B4, HSDL2, HSP90AA1, HSP90AB1, HSP90B1, HSPA14, HSPA1B, HSPA4, HSPA4L, HSPA5, HSPA8, HSPA9, HSPB1, HSPD1, HSPE1, HSPH1, HTATSF1, HYOU1, IARS1, IARS2, IDE, IDH2, IDH3A, IFI16, IFIT5, IFNGR1, IGBP1, IGF2BP2, IGLL5, IK, IKBKG, ILF2, ILF3, ILK, ILKAP, ILRUN, IMMT, IMPDH1, IMPDH2, INF2, INSR, INTS12, INTS3, INTS7, IPO5, IPO7, IPO9, IQGAP1, IRAK1, IRF2BP1, IRF2BP2, IRX2, ISG15, ITGA1, ITGB1, ITIH2, ITIH3, ITPR3, ITPRID2, IVNS1ABP, JPH1, JUNB, JUP, KALRN, KARS1, KCNJ12, KCTD18, KDM1A, KDM5A, KDM5B, KDM5C, KEAP1, KHDRBS1, KHDRBS3, KHSRP, KIAA1217, KIAA1671, KIF11, KIF14, KIF15, KIF16B, KIF1C, KIF20B, KIF22, KIF2A, KIF2C, KIF4A, KIF5B, KIFC1, KIFC3, KIRREL1, KLC1, KLHL24, KPNA1, KPNA2, KPNA4, KPNB1, KRT1, KRT10, KRT14, KRT16, KRT17, KRT18, KRT19, KRT2, KRT5, KRT6A, KRT6B, KRT7, KRT77, KRT78, KRT8, KRT80, KRT81, KRT82, KRT85, KRT9, KTN1, LAMB1, LAMB3, LAMC3, LANCL1, LARP1, LARP4, LARP4B, LARP7, LARS1, LASP1, LBR, LCP1, LDHA, LDHB, LEMD2, LEMD3, LGALS1, LGALS3, LIG3, LIMA1, LIMD1, LMAN1, LMNA, LMNB1, LMNB2, LONP2, LPP, LRPPRC, LRRC47, LRRC59, LSM12, LSM14B, LSM2, LSM3, LSM4, LSM7, LSM8, LUC7L, LUC7L2, LUC7L3, LUZP1, LYAR, LYPLA2, LYPLAL1, LYZ, LZTS2, MACF1, MACROH2A1, MAGEB2, MAGI3, MAGOH, MAGT1, MAP1B, MAP2K1, MAP2K6, MAP3K4, MAP3K5, MAP3K6, MAP4, MAP4K4, MAP7, MAP7D3, MAPK1, MAPK14, MAPRE1, MAPT, MASP1, MAT2A, MATR3, MB21D2, MBD2, MBD3, MBNL1, MCM2, MCM3, MCM3AP, MCM4, MCM5, MCM6, MCM7, MCMBP, MCOLN2, MCRIP2, MCU, MDC1, MDH1, MDH2, MDN1, MED1, MED25, METAP1, METAP2, MFAP1, MIA3, MKI67, MKRN2, MLH1, MNAT1, MND1, MOB1B, MOB3B, MOCS3, MORC2, MOV10, MPG, MPHOSPH10, MPP1, MPRIP, MRE11, MRM3, MROH8, MRPL12, MRPL14, MRPL15, MRPL2, MRPL3, MRPL37, MRPL48, MRPL9, MRPS16, MRPS17, MRPS2, MRPS22, MRPS23, MRPS25, MRPS5, MRTO4, MSH2, MSH3, MSH6, MSL1, MSN, MTA2, MTA3, MTDH, MTHFD1, MTHFD1L, MTIF2, MTPN, MTREX, MTRR, MTTP, MUC6, MVB12A, MVK, MVP, MYBBP1A, MYG1, MYH1, MYH10, MYH14, MYH3, MYH8, MYH9, MYL12B, MYL6, MYO15A, MYO18A, MYO1B, MYO1C, MYOF, NAA10, NAA15, NAA50, NAALADL1, NACA, NACA2, NACC1, NAMPT, NANS, NAP1L1, NAPA, NAPG, NARS1, NASP, NAT10, NBN, NCAPH, NCBP1, NCBP3, NCLN, NCOA5, NCOR1, NCOR2, NDC1, NDE1, NEDD8, NEK7, NELFA, NELFB, NELFE, NF2, NFAT5, NFIB, NFKB1, NHERF1, NIBAN2, NIFK, NIPBL, NIPSNAP2, NMD3, NME2, NMT1, NNMT, NOAZFP, NOB1, NOC2L, NOL11, NOL6, NOL7, NOLC1, NOMO2, NONO, NOP14, NOP2, NOP56, NOP58, NOSIP, NPAT, NPLOC4, NPM1, NQO1, NRAS, NSA2, NSD2, NSF, NSFL1C, NSL1, NSRP1, NSUN2, NT5C2, NT5DC2, NTPCR, NUBPL, NUCKS1, NUCLEOLIN, NUDC, NUDCD1, NUDCD2, NUDT21, NUFIP2, NUMA1, NUP107, NUP133, NUP153, NUP155, NUP160, NUP205, NUP214, NUP37, NUP43, NUP50, NUP54, NUP58, NUP85, NUP88, NUP93, NUP98, NUTF2, NVL, NXF1, OCRL, OGT, OLA1, OSTF1, OTUB1, OXSR1, P4HB, PA2G4, PABPC1, PABPC3, PABPC4, PABPN1, PACSIN2, PACSIN3, PAFAH1B1, PAFAH1B2, PAICS, PAK1IP1, PAK2, PALD1, PALLD, PAPSS1, PARK7, PARP1, PARP2, PARP4, PATL1, PAWR, PBK, PBRM1, PC, PCBP1, PCBP2, PCK2, PCMT1, PCNA, PCNP, PCNT, PCSK5, PDAP1, PDCD11, PDCD2L, PDCD5, PDCD6, PDCD6IP, PDE4DIP, PDHB, PDHX, PDIA3, PDIA4, PDIA6, PDLIM1, PDLIM5, PDLIM7, PDPK1, PDS5A, PDS5B, PDXDC1, PEBP1, PELO, PES1, PFDN1, PFDN2, PFDN4, PFDN5, PFDN6, PFKL, PFKM, PFKP, PFN1, PFN2, PGAM1, PGAM5, PGD, PGK1, PHB1, PHB2, PHC2, PHF2, PHF5A, PHF6, PHGDH, PHLDB1, PHLDB2, PHPT1, PHRF1, PICALM, PIN1, PIN4, PIP, PIP4K2C, PITPNB, PITRM1, PKM, PKN2, PKP2, PKP3, PLEC, PLEKHA5, PLIN3, PLK1, PLOD2, PLOD3, PLRG1, PLS3, PMF1, PML, PMM2, PNN, PNO1, PNPT1, POGZ, POLD1, POLD2, POLDIP2, POLDIP3, POLR2A, POLR2B, POLR2D, POM121C, POP1, PPA1, PPFIA1, PPHLN1, PPIA, PPIB, PPID, PPIH, PPIL1, PPIL2, PPIL3, PPIL4, PPL, PPM1G, PPP1CA, PPP1CB, PPP1R10, PPP1R12A, PPP1R12C, PPP1R18, PPP1R8, PPP2R1A, PPP2R2A, PPP2R5D, PPP4C, PPWD1, PQBP1, PRDM2, PRDX1, PRDX2, PRDX3, PRDX4, PRDX5, PRDX6, PRIM1, PRKACG, PRKAR1A, PRKAR2A, PRKCA, PRKDC, PRMT1, PRMT5, PROX1, PRP4K, PRPF19, PRPF3, PRPF31, PRPF38A, PRPF38B, PRPF4, PRPF40A, PRPF6, PRPF8, PRPS2, PRPSAP2, PRRC2C, PRSS1, PSAT1, PSIP1, PSMA1, PSMA2, PSMA3, PSMA4, PSMA5, PSMA6, PSMA7, PSMB1, PSMB2, PSMB3, PSMB4, PSMB5, PSMB6, PSMB7, PSMC1, PSMC2, PSMC3, PSMC4, PSMC5, PSMC6, PSMD1, PSMD10, PSMD11, PSMD12, PSMD13, PSMD14, PSMD2, PSMD3, PSMD4, PSMD5, PSMD6, PSMD7, PSMD9, PSME1, PSME2, PSME3, PSMG1, PSPC1, PTBP1, PTBP3, PTGES, PTK7, PTMS, PTP4A2, PTPN1, PTPN12, PTPN6, PTPRF, PUF60, PUM2, PUM3, PURA, PURB, PUS1, PWP2, PXN, PYCR3, PYGB, PYGL, PYM1, QKI, QSER1, RAB10, RAB11A, RAB14, RAB18, RAB1A, RAB1B, RAB21, RAB2A, RAB32, RAB35, RAB5A, RAB5B, RAB5C, RAB6A, RAB7A, RAB8A, RABEPK, RABL3, RAC1, RAC2, RACK1, RAD21, RAD23B, RAD50, RAE1, RAF1, RAI14, RALB, RALY, RAN, RANBP1, RANBP2, RANGAP1, RAP1B, RARS1, RAVER1, RBBP4, RBBP5, RBBP7, RBM10, RBM14, RBM15, RBM17, RBM19, RBM22, RBM25, RBM26, RBM27, RBM28, RBM3, RBM33, RBM34, RBM39, RBM4, RBM45, RBM47, RBM8A, RBMS1, RBMS2, RBMX, RBMXL1, RCC1, RCC1L, RCC2, RCOR1, RDX, RECQL, REPS1, RFC1, RFC3, RFC4, RFX1, RFX2, RFX3, RHOC, RHOG, RIC8A, RIF1, RIN2, RIOX2, RMDN3, RNF113A, RNF14, RNF2, RNF20, RNF40, RNGTT, RNH1, RNMT, RNPS1, RO60, ROCK2, RP9, RPA1, RPA2, RPF2, RPL10, RPL10A, RPL11, RPL12, RPL13, RPL13A, RPL14, RPL15, RPL17, RPL18, RPL18A, RPL19, RPL21, RPL22, RPL23, RPL23A, RPL24, RPL26, RPL27, RPL27A, RPL28, RPL29, RPL3, RPL30, RPL31, RPL32, RPL34, RPL35, RPL35A, RPL36, RPL36A, RPL36AL, RPL37, RPL37A, RPL38, RPL4, RPL5, RPL6, RPL7, RPL7A, RPL8, RPL9, RPLP0, RPLP1, RPLP2, RPN1, RPN2, RPP38, RPRD1B, RPS10, RPS11, RPS12, RPS13, RPS14, RPS15, RPS15A, RPS16, RPS17, RPS18, RPS19, RPS2, RPS20, RPS21, RPS23, RPS24, RPS25, RPS26, RPS27A, RPS27L, RPS28, RPS29, RPS3, RPS3A, RPS4X, RPS5, RPS6, RPS6KA6, RPS7, RPS8, RPS9, RPSA, RPUSD2, RRAS2, RRBP1, RREB1, RRP1, RRP12, RRP15, RRP1B, RRP9, RRS1, RSL1D1, RSL24D1, RSRC2, RTCB, RTF1, RTRAF, RUFY1, RUVBL1, RUVBL2, RXRB, RXRG, RYR1, S100A10, S100A13, S100A16, S100A4, S100A6, S100A9, S100P, SAE1, SAFB, SAFB2, SAMD4B, SAP18, SARNP, SARS2, SART1, SART3, SBDS, SBNO1, SCAF11, SCAF8, SCFD1, SCP2, SCRIB, SCYL1, SDAD1, SDHA, SDHB, SDR16C5, SEC16A, SEC22B, SEC24C, SEC31A, SEC61A1, SEH1L, SENP6, SEPHS1, SERBP1, SERPINB5, SERPINB6, SERPINC1, SERPINH1, SET, SETX, SF1, SF3A1, SF3A2, SF3A3, SF3B1, SF3B2, SF3B3, SF3B4, SF3B6, SFN, SFPQ, SH3BGRL3, SH3BP5, SH3GL1, SH3GLB1, SH3KBP1, SHMT2, SIN3A, SIRT7, SKIC8, SKP1, SLAIN2, SLC12A4, SLC22A9, SLC25A13, SLC25A5, SLC25A6, SLC27A1, SLC2A1, SLC32A1, SLC35E1, SLC3A2, SLIRP, SLK, SLTM, SMARCA4, SMARCA5, SMARCAD1, SMARCC1, SMARCC2, SMARCD2, SMARCE1, SMC1A, SMC1B, SMC2, SMC3, SMC4, SMC5, SMC6, SMCHD1, SMN1, SMNDC1, SMR3B, SMS, SMU1, SNAP23, SND1, SNRNP200, SNRNP40, SNRNP70, SNRPA, SNRPA1, SNRPB, SNRPB2, SNRPC, SNRPD1, SNRPD2, SNRPD3, SNRPE, SNRPF, SNRPG, SNTB2, SNU13, SNW1, SNX2, SNX3, SNX30, SOD1, SOD2, SON, SORBS3, SORD, SOWAHC, SP1, SP100, SP140L, SPAG9, SPATS2L, SPECC1L, SPTAN1, SPTBN1, SQSTM1, SREK1, SRI, SRM, SRP14, SRP54, SRP68, SRP72, SRPK1, SRPRA, SRPRB, SRRM1, SRRM2, SRRT, SRSF1, SRSF10, SRSF11, SRSF2, SRSF3, SRSF4, SRSF5, SRSF6, SRSF7, SRSF9, SS18, SSB, SSBP1, SSR1, SSR3, SSRP1, STAG1, STAG2, STARD9, STAT1, STAT3, STAU1, STAU2, STIP1, STK4, STMN1, STRAP, STT3B, STUB1, STX5, SUB1, SUCLG1, SUCLG2, SUGT1, SUMO1, SUMO2, SUMO4, SUN1, SUN2, SUPT16H, SUPT5H, SUPT6H, SYMPK, SYNCRIP, TAF15, TAF2, TAGLN2, TALDO1, TANC2, TARDBP, TARS1, TBC1D2, TBC1D2B, TBCA, TBK1, TBL1X, TBL1XR1, TBL2, TBL3, TCEA1, TCERG1, TCOF1, TCP1, TDRD3, TES, TFG, TGM2, THBS1, THOC1, THOC2, THOC6, THRAP3, TIA1, TIAL1, TIMCC, TIMM44, TIMM8B, TIPE3, TJAP1, TJP1, TJP2, TKT, TLE1, TLN1, TM9SF3, TMA16, TMA7, TMED10, TMEM109, TMEM115, TMF1, TMOD3, TMPO, TMSB10, TNPO1, TNS3, TOE1, TOLLIP, TOMM34, TOMM70, TONSL, TOP1, TOP2A, TOP2B, TOP3A, TOR1AIP1, TP53BP1, TP53BP2, TPI1, TPM2, TPM3, TPM4, TPR, TPT1, TPX2, TRA2A, TRA2B, TRAF4, TRAM1, TRAP1, TRAPPC3, TRAPPC8, TRIM2, TRIM21, TRIM24, TRIM25, TRIM28, TRIM29, TRIM33, TRIM4, TRIM56, TRIM65, TRIO, TRIOBP, TRIP11, TRIP12, TRIP13, TRIP6, TRMT1, TRMT10C, TRMT112, TRMT6, TRMT61A, TRPM7, TRPS1, TSLIG3A, TSLIG3B, TSN, TSPYL1, TSR1, TTC4, TTC9C, TTK, TTLL12, TUBA1B, TUBA4A, TUBB, TUBB2A, TUBB3, TUBB4A, TUBB4B, TUBB6, TUBGCP2, TUFM, TWF1, TWF2, TXLNA, TXLNG, TXN, TXNDC17, TXNDC9, TXNL1, TXNL4A, TXNRD1, U2AF1, U2AF2, U2SURP, UACA, UAP1, UBA1, UBAP2L, UBASH3B, UBE2C, UBE2I, UBE2M, UBR2, UBR4, UBTF, UBXN1, UBXN4, UBXN7, UCHL5, UFC1, UFD1, UGP2, UHRF2, UIMC1, UNC45A, UPF1, USF1, USF3, USO1, USP10, USP14, USP15, USP39, USP48, USP5, USP53, USP7, USP9X, UTP15, UTP18, UTP20, UTP3, UTP4, UTRN, VAC14, VAPA, VARS1, VASP, VBP1, VCL, VCP, VDAC1, VEZF1, VIM, VPS26A, VPS35, VPS39, VPS4B, VRK1, WAPL, WARS1, WASHC4, WBP11, WDHD1, WDR1, WDR18, WDR3, WDR33, WDR36, WDR43, WDR5, WDR74, WDR75, WIZ, WRAP73, WRNIP1, WTAP, XAB2, XPNPEP3, XPO1, XPO5, XPOT, XRCC1, XRCC5, XRCC6, XRN1, XRN2, XTBD1, YARS1, YBX1, YBX3, YES1, YJU2, YLPM1, YTHDC1, YTHDF1, YTHDF2, YTHDF3, YWHAB, YWHAE, YWHAG, YWHAH, YWHAQ, YWHAZ, YY1, ZBTB17, ZBTB21, ZBTB33, ZBTB7A, ZC3H11A, ZC3H14, ZC3H15, ZC3H18, ZC3H4, ZC3HAV1, ZCCHC8, ZEB2, ZFPL1, ZFR, ZGPAT, ZMYM2, ZMYND11, ZMYND8, ZNF148, ZNF207, ZNF280C, ZNF281, ZNF326, ZNF532, ZNF592, ZNF598, ZNF622, ZNF638, ZNF660, ZNF687, ZNF706, ZNF75D, ZNF787, ZNF888, ZPR1, ZRANB2, ZYX
Column: NIHMS2044437-supplement-5.xlsx-SUM159vsSUM149-GeneSymbol

Paper: PMC11694571 (part 1 of 2)
